Paper: PMC4538583
Gene lists read by software from the paper's tables and supplementary files (Rummagene). Names were converted to human gene symbols, whatever the organism studied; row order is not kept.

Column: BMRI2015-731938.pdf-22-Unnamed_1
Genes (12): EGR1, ID3, WNT16, CCNB1, TMEM47, CTSK, CCND1, MMP3, CCNA2, IGFBP2, DKK3, IGFBP7

Column: BMRI2015-731938.pdf-23-Egr1
Genes (9): CCNA2, CCND1, IGFBP2, DKK3, IGFBP7, CCNB1, CTSK, ID3, MMP3
